Paper: PMC4324474
Gene lists read by software from the paper's tables and supplementary files (Rummagene). Names were converted to human gene symbols, whatever the organism studied; row order is not kept.

Column: cin-suppl.5-2014-101.pdf-9-ADRBK1
Genes (6): PDE1B, F2, AGT, KNG1, C5, C3
